Source: Rummagene, which extracts columns of genes from supplementary tables. Genes are given as human symbols even where the study used another organism, and not in the table's order.

Genes (10): ALDH2, GAPDH, TPM2, TLN1, TPM3, TPM1, LAMC1, GLO1, TXN, TPM4
Column: mmc1.docx-2-Gene_name

Genes (461): GPI, PTGIS, TAGLN2, PFN1, LMNA, PSMA4, HNRNPM, RNPEP, ANXA11, IDH2, VCP, GOT2, LGALS1, RAP1B, DMD, XRCC5, ECH1, MYLK, PSMA7, FAM117A, RAP1A, LASP1, SDHA, KANK2, EEF2, PLIN3, CAP2, PRDX1, RHOA, PRKCSH, AMBP, ALDH1A1, AK1, CFL2, GNAI2, RO60, MRPL54, UGGT1, SNX6, PALLD, PDIA3, ATP2B4, ALDH1B1, HAGH, USP14, ACTR2, PSMA2, HSPG2, SNCG, NIBAN1, PDLIM7, COL6A3, BUD31, H3C15, RSU1, APOD, KPNB1, CAB39, TPM3, S100A6, SPTA1, HPX, TKT, RAB7A, SORBS2, ARL8B, ASPN, EEA1, YWHAE, H2BC26, ANXA4, FBLN1, NME2, GSN, SLC25A4, SH3GL1, SELENBP1, PITPNB, CALD1, PYGB, PICALM, HSP90B1, CRIP1, PDCD10, EIF4H, CRYAB, SLC4A1, CLEC3B, DCTN1, SPTB, ATL3, CHCHD3, PRDX6, SLMAP, EHD2, CKM, PCYOX1, RPS9, SDHB, DYNLL1, HNRNPAB, H2BC11, MPST, CKAP4, CLU, ITIH2, PPIB, TPM1, ACTN1, LDHB, FGB, FTL, GSTP1, MYL12A, ANXA5, GLO1, MDH2, FERMT2, MIF, SEPTIN7, COL6A2, YWHAH, EHD1, RPN1, GDI2, S100A4, H4C1, ALDH2, ERLIN2, CLTA, CCT5, TAX1BP3, DES, ATP5F1A, ITGA7, KIF5B, FLNC, IQGAP1, FGA, S100A10, P4HB, LPP, COX5A, PRPS1, EMP2, ARPC5, CD9, TPM4, MYH9, APCS, APOA2, PRDX2, TNC, ANXA6, HNRNPU, TPD52L2, EZR, MDH1, NDUFS1, TLN2, PAFAH1B1, RTKN2, TBC1D32, ALDOA, GBE1, DBI, HSPA8, GNAI1, ESD, PLEC, HBA1, HSPB1, ARHGDIB, NUCLEOLIN, APOB, PKNOX1, CAND1, CA2, ILF2, CDC42, SERPINA3, DPYSL2, GYS1, AHCY, ITGB1, CAPZB, TXN, OLA1, ACTG1, MYL6, VCAN, PHB2, VCL, CANX, IDH1, ANXA1, ARHGAP1, ADH1B, TUBA1A, MFAP4, ATP5IF1, CFD, NCKAP1, DPYSL3, UBA1, VIM, NEDD8, DCN, RPL5, PRKAR1A, CSRP1, RNH1, PRKG1, PPP1CC, CAT, HADH, PKM, GC, ITGA1, EIF5, TGFBI, TAGLN, IMMT, DSTN, PARVA, PCBP1, PPP1R12B, CORO1C, ZNF684, PEBP1, BCAP31, SORD, THY1, DNAJB4, AP3D1, ACTA2, FN1, ARPC2, ILK, PPP5C, DCPH1, TBCA, RTN4, PPIA, SLC25A6, STIP1, CALM3, ANXA7, HBG2, SERPING1, WDR1, EPHX1, ACTN4, C3, MACF1, SOD1, DCTN2, PSME1, SOD2, LTA4H, HTRA1, LIMS1, HERC2, HNRNPA2B1, PPP1R12A, SPTBN1, SVIL, HNRNPA0, ACADVL, FH, LSM7, MAOB, TSN, CD34, GOLGB1, ANXA2, LAMC1, UBE2N, CAPZA2, OPTN, SPTAN1, MYL1, CYB5R3, SLC2A1, FABP3, ARPC3, LDHA, CAPNS1, CA3, MFGE8, PARK7, ATP2A1, LAMA5, SERPINF2, C9, LUM, CNDP2, B2M, CAV1, CCDC22, LMNB2, BLVRA, SERPINC1, HSPA2, WEE1, HNRNPD, GPRIN3, TPM2, BPGM, HSP90AA1, PSMF1, AFM, STRBP, HMBS, ME1, PGAM4, EIF4A2, SNTB2, AOC3, RRBP1, ENO1, ARL11, PLS3, NME1, SEPTIN9, PCBD1, UBA52, GMPR2, XPC, PYGM, AARS1, HSPD1, ROCK2, BLVRB, HSPA1B, CP, SERPINB6, CNN3, A2M, TLN1, YWHAB, MYH11, PRELP, TIPE3, CFB, KTN1, CFL1, FLNA, AHSG, NPM1, COTL1, PCDH12, CA1, AHNAK, FGG, SORBS1, FASLG, SYNM, NPEPPS, GYG1, SEPTIN11, ADH5, C4B, HK1, MYO15B, CEBPZ, SH3GLB1, CAMK2A, APOA1, S1PR1, PGD, RAN, PDLIM3, RANBP1, PGM5, ESYT1, PITPNA, YWHAZ, CLTC, AHNAK2, CALU, MB, S100A8, MYH10, TMED2, CALR, CRIP2, CNN1, CCT7, ARPC4, C4BPA, TPPP3, SMTN, PGK1, PPP1R7, YWHAG, TPT1, CLIP1, EEF1G, HSPA5, HBD, ADIRF, SH3BGRL, IPO5, TALDO1, TMT1A, VTN, UBE2M, APOA4, PRDX5, HSP90AB1, YARS1, SLC25A3, TNS1, SERPINF1, HP, PPFIA2, TF, SERPINA6, ARHGDIA, GSTO1, CCT2, YWHAQ, S100A11, MAP1B, ACO2, PFKP, SEPTIN10, PSMD14, APOC1, PLCD1, TPI1, BGN, CBR1, CAP1, AKR1C1, COL14A1, DLD, SERPINA1, PPP2R1A, HBB, TOPBP1, GAPDH, RAC1, MSN, GSR, DNM1L, TMEM43, PSMB2, DYNC1H1, FKBP4, PHPT1, ATIC, CAVIN1, FHL1, PSMA1, CKB, APOH, RAB1A, TMEM109, COL6A1
Column: mmc4.xlsx-Normalized_site_quant-Unnamed_4; mmc4.xlsx-Site_quant-Gene_name

Paper: PMC11986619
